Gene lists read by software from the paper's tables and supplementary files (Rummagene). Names were converted to human gene symbols, whatever the organism studied; row order is not kept.

Genes (63): AASDHPPT, ACAA1, ACAA2, ACHE, ACOT1, ACOT2, ACOT4, ACOT6, ACOT7, ACOT8, ACOX1, ACOX2, ACOX3, AMACR, AOX1, BAAT, BCHE, CHAT, CHDH, CHKA, CHKB, COMT, DAO, DDC, ECHS1, EHHADH, GSTA1, GSTA2, GSTA3, GSTA4, GSTA5, GSTK1, GSTM1, GSTM2, GSTM3, GSTM4, GSTM5, GSTO1, GSTO2, GSTP1, GSTT1, GSTT2, GSTZ1, HADH, HADHA, HADHB, HSD17B10, HSD17B4, MGST1, MGST2, MGST3, PDXK, PHOSPHO1, PLD1, PLD2, PNPO, SLC27A2, SULT1A1, SULT1A2, SULT1A3, SULT1A4, TH, TYR
Column: 41598_2019_57182_MOESM7_ESM.xlsx-Time_point_specific-Unnamed_3
Caption: were associated with more than one gene in the compound gene network (Supplementary Table **S6**)  Dataset 6

Genes (74): AACS, AADAT, AASDHPPT, AICDA, ALDH1A3, ALDH3A1, ALDH3B1, ALDH3B2, ALDOA, ALDOB, ALDOC, ALG12, ALG2, ALG3, AOC2, AOC3, APOBEC4, B3GNT2, B3GNT6, B4GALT1, B4GALT2, B4GALT3, B4GALT4, B4GALT5, B4GALT7, BCAT1, BCAT2, BCKDHA, BCKDHB, BDH1, BDH2, BHMT, BHMT2, CDA, DMGDH, FAH, FUT9, GALNT7, GBGT1, GDA, HAGH, HAGHL, HMGCL, HMGCLL1, HPRT1, KAT5, KAT6A, KAT6B, LDHD, MAOA, MAOB, NAA10, OXCT1, OXCT2, PDPR, PDXK, PLA2G15, PNPLA3, PNPO, SARDH, STS, STT3A, STT3B, SULT1E1, SULT2A1, TALDO1, TK1, TK2, TKT, TKTL1, TKTL2, TMLHE, TYMP, XDH
Column: 41598_2019_57182_MOESM7_ESM.xlsx-Time_point_specific-Unnamed_9
Caption: were associated with more than one gene in the compound gene network (Supplementary Table **S6**)  Dataset 6

Genes (82): ACOT1, ACOT2, ACOT4, ACOT6, ACOT7, ACOT8, ACY1, BAAT, BCAT1, BCAT2, BCKDHA, BCKDHB, BHMT, BHMT2, CLC, CLCF1, ENTPD2, GSTA1, GSTA2, GSTA3, GSTA4, GSTA5, GSTK1, GSTM1, GSTM2, GSTM3, GSTM4, GSTM5, GSTO1, GSTO2, GSTP1, GSTT1, GSTT2, GSTZ1, IL4I1, KAT5, KAT6A, KAT6B, LGALS13, LYPLA1, LYPLA2, MARS2, MAT1A, MAT2A, MAT2B, MGST1, MGST2, MGST3, MTR, NAA10, NAGS, NUDT10, NUDT11, NUDT3, NUDT4, NUDT5, PLA2G15, PLA2G4A, PNPLA3, SLC27A5, STS, SULT1E1, TPK1, UGT1A1, UGT1A10, UGT1A3, UGT1A4, UGT1A5, UGT1A6, UGT1A7, UGT1A8, UGT1A9, UGT2A1, UGT2A3, UGT2B10, UGT2B11, UGT2B15, UGT2B17, UGT2B28, UGT2B4, UGT2B7, UGT3A2
Column: 41598_2019_57182_MOESM7_ESM.xlsx-Time_point_specific-Unnamed_15
Caption: were associated with more than one gene in the compound gene network (Supplementary Table **S6**)  Dataset 6

Genes (37): AADAT, AASDHPPT, AICDA, APOBEC4, BCAT1, BCAT2, BCKDHA, BCKDHB, BHMT, BHMT2, CDA, DCK, DMGDH, GGT1, GGT5, GGT7, GGTLC2, GLS, GLS2, KAT5, KAT6A, KAT6B, LOC102724197, NAA10, NT5C, NT5C1A, NT5C1B, NT5C2, NT5C3A, NT5E, NT5M, PDPR, PDXK, PLA2G15, PNPLA3, PNPO, SARDH
Column: 41598_2019_57182_MOESM7_ESM.xlsx-Time_point_specific-Unnamed_21
Caption: were associated with more than one gene in the compound gene network (Supplementary Table **S6**)  Dataset 6

Genes (134): AACS, AADAT, AASDHPPT, ACAA1, ACAA2, ACHE, ACOT1, ACOT2, ACOT4, ACOT6, ACOT7, ACOT8, ACOX1, ACOX2, ACOX3, AICDA, ALDH1A3, ALDH3A1, ALDH3B1, ALDH3B2, ALDOA, ALDOB, ALDOC, ALG12, ALG2, ALG3, AMACR, AOC2, AOC3, AOX1, APOBEC4, B3GNT2, B3GNT6, B4GALT1, B4GALT2, B4GALT3, B4GALT4, B4GALT5, B4GALT7, BAAT, BCAT1, BCAT2, BCHE, BCKDHA, BCKDHB, BDH1, BDH2, BHMT, BHMT2, CDA, CHAT, CHDH, CHKA, CHKB, COMT, DAO, DDC, DMGDH, ECHS1, EHHADH, FAH, FUT9, GALNT7, GBGT1, GDA, GSTA1, GSTA2, GSTA3, GSTA4, GSTA5, GSTK1, GSTM1, GSTM2, GSTM3, GSTM4, GSTM5, GSTO1, GSTO2, GSTP1, GSTT1, GSTT2, GSTZ1, HADH, HADHA, HADHB, HAGH, HAGHL, HMGCL, HMGCLL1, HPRT1, HSD17B10, HSD17B4, KAT5, KAT6A, KAT6B, LDHD, MAOA, MAOB, MGST1, MGST2, MGST3, NAA10, OXCT1, OXCT2, PDPR, PDXK, PHOSPHO1, PLA2G15, PLD1, PLD2, PNPLA3, PNPO, SARDH, SLC27A2, STS, STT3A, STT3B, SULT1A1, SULT1A2, SULT1A3, SULT1A4, SULT1E1, SULT2A1, TALDO1, TH, TK1, TK2, TKT, TKTL1, TKTL2, TMLHE, TYMP, TYR, XDH
Column: 41598_2019_57182_MOESM7_ESM.xlsx-Breed_specific_-_combined_time-Unnamed_3
Caption: were associated with more than one gene in the compound gene network (Supplementary Table **S6**)  Dataset 6

Genes (107): AADAT, AASDHPPT, ACOT1, ACOT2, ACOT4, ACOT6, ACOT7, ACOT8, ACY1, AICDA, APOBEC4, BAAT, BCAT1, BCAT2, BCKDHA, BCKDHB, BHMT, BHMT2, CDA, CLC, CLCF1, DCK, DMGDH, ENTPD2, GGT1, GGT5, GGT7, GGTLC2, GLS, GLS2, GSTA1, GSTA2, GSTA3, GSTA4, GSTA5, GSTK1, GSTM1, GSTM2, GSTM3, GSTM4, GSTM5, GSTO1, GSTO2, GSTP1, GSTT1, GSTT2, GSTZ1, IL4I1, KAT5, KAT6A, KAT6B, LGALS13, LOC102724197, LYPLA1, LYPLA2, MARS2, MAT1A, MAT2A, MAT2B, MGST1, MGST2, MGST3, MTR, NAA10, NAGS, NT5C, NT5C1A, NT5C1B, NT5C2, NT5C3A, NT5E, NT5M, NUDT10, NUDT11, NUDT3, NUDT4, NUDT5, PDPR, PDXK, PLA2G15, PLA2G4A, PNPLA3, PNPO, SARDH, SLC27A5, STS, SULT1E1, TPK1, UGT1A1, UGT1A10, UGT1A3, UGT1A4, UGT1A5, UGT1A6, UGT1A7, UGT1A8, UGT1A9, UGT2A1, UGT2A3, UGT2B10, UGT2B11, UGT2B15, UGT2B17, UGT2B28, UGT2B4, UGT2B7, UGT3A2
Column: 41598_2019_57182_MOESM7_ESM.xlsx-Breed_specific_-_combined_time-Unnamed_9
Caption: were associated with more than one gene in the compound gene network (Supplementary Table **S6**)  Dataset 6

Genes (9): ALDH1A3, BHMT, DMGDH, HSD17B4, MAOA, NT5E, NUDT3, PLD2, UGT2A1
Column: 41598_2019_57182_MOESM7_ESM.xlsx-Comparison_QTL_database-Gene_symbol
Caption: were associated with more than one gene in the compound gene network (Supplementary Table **S6**)  Dataset 6

Paper: PMC6959238
